Paper: PMC6211314
Source: Rummagene, which extracts columns of genes from supplementary tables. Genes are given as human symbols even where the study used another organism, and not in the table's order.

Column: Table_2.DOCX-0-Gene_Symbol
Caption: not further analyzed (descriptive Ct data for all targets are provided in Supplemental Table **2**)  Click here for additional data file
Genes (11): CASP3, CASP7, CHDH, CHRNA7, ELANE, NFKB1, RPS15, RPS9, SLC5A7, TLR4, TNF

Column: Table_1.DOCX-0-Symbol
Caption: of RNA samples from each treatment was analyzed for RNA integrity using an Agilent 2**1**  Click here for additional data file
Genes (16): ACHE, CASP3, CASP7, CHAT, CHDH, CHKA, CHRM1, CHRM5, CHRNA7, ELANE, NFKB1, RPS15, RPS9, SLC5A7, TLR4, TNF

Column: fimmu-09-02448.nxml--Unnamed_0
Caption: to a greater extent in mid-lactation compared to early lactation (P ≤ 0.08, Table **6**)  Effect of stage of lactation (SL) on the mRNA abundance (2−ΔCt × 10−3 AU) of genes involved in choline metabolism and inflammatory response in monocytes from lactating dairy cows supplemented with choline in vitroa,bCHOLINE METABOLISMSLC5A7CHDHCHKAACHECHATCHRM1CHRM5CHRNA7INFLAMMATORY RESPONSETLR4NFKB1TNFAH2ACASP3CASP7
Genes (13): ACHE, CASP3, CASP7, CHAT, CHDH, CHKA, CHRM1, CHRM5, CHRNA7, NFKB1, SLC5A7, TLR4, TNF
